Paper: PMC8842259
Source: Rummagene, which extracts columns of genes from supplementary tables. Genes are given as human symbols even where the study used another organism, and not in the table's order.

Column: DataSheet1.docx-3-Gene
Caption: Click here for additional data file
Genes (5): GLP1R, INS, PCSK1, PCSK2, RPLP1
